Paper: PMC4650172
Gene lists read by software from the paper's tables and supplementary files (Rummagene). Names were converted to human gene symbols, whatever the organism studied; row order is not kept.

Column: rsbl20150561supp2.docx-0-Generation
Caption: Supplementary Tables S1-S5
Genes (26): ATP5PF, F2, F3, F5, F7, F8, FAU, HTR1E, OCA2, PSMD1, RPS13, RPS15, RPS16, RPS17, RPS18, RPS19, RPS20, RPS21, RPS23, RPS24, RPS25, RPS26, RPS27, RPS28, RPS29, RPS5
